Paper: PMC10885033
Gene lists read by software from the paper's tables and supplementary files (Rummagene). Names were converted to human gene symbols, whatever the organism studied; row order is not kept.

Column: epigenomes-08-00004.nxml-Table_1-Unnamed_0
Genes (20): ST8SIA5 KCNJ12 PTPRR CDH15 IL11 CHRD CNPY1 ZNF556 MPP4 FNDC5 ANK1 EN2 TRIM72 PAX3 DOK7 LBX1 VAX2 ZIC1 PLCB4 MCF2L
